Paper: PMC8616156
Source: Rummagene, which extracts columns of genes from supplementary tables. Genes are given as human symbols even where the study used another organism, and not in the table's order.

Column: cells-10-02873.nxml--Symbol
Caption: demonstrated positive correlations only with tumor infiltration by macrophages and Th1 cells in CHOL (**Table 2**)  Correlation of cholangiocarcinoma (CHOL)-hub gene mRNA expression levels and infiltration by tumor immune cellsATP2A1BET1HMGA2PDCD10SNX15
Genes (5): ATP2A1 BET1 HMGA2 PDCD10 SNX15
